Paper: PMC9715967
Gene lists read by software from the paper's tables and supplementary files (Rummagene). Names were converted to human gene symbols, whatever the organism studied; row order is not kept.

Column: fgene-13-1029947.pdf-2-BCKDHB
Genes (15): AARS2, COX5B, EARS2, GALT, HADHA, HCFC1, MECR, NDUFA11, NDUFS1, PHKA2, SDHA, SLC37A4, SLC52A1, TAT, TIMM50

Column: Table1.DOCX-0-Category_1
Caption: Click here for additional data file
Genes (27): ACADM, AGL, ARSB, ASPA, ATP7B, BTD, G6PC1, GAA, GALNS, GALT, GBE1, GLB1, HMGCL, IDS, IDUA, IVD, MMACHC, MPV17, NPC1, PCCA, PET100, QRSL1, SGSH, SLC2A1, SLC52A2, SMPD1, SURF1

Column: Table1.DOCX-0-Gene
Caption: Click here for additional data file
Genes (37): ACADM, AGL, ARSB, ASPA, ASS1, ATP7B, BCKDHA, BTD, DBT, FAH, G6PC1, GAA, GALNS, GALT, GBE1, GLB1, HMGCL, IDS, IDUA, IVD, MMACHC, MPV17, NPC1, OCA2, OTC, PAH, PCCA, PET100, PTS, QDPR, QRSL1, SGSH, SLC25A15, SLC2A1, SLC52A2, SMPD1, SURF1
